Source: Rummagene, which extracts columns of genes from supplementary tables. Genes are given as human symbols even where the study used another organism, and not in the table's order.

Genes (37): EGR1, BCL2, FGF21, MYC, APOC3, IRS1, FGF23, WRN, GH1, PIK3CA, SOAT1, EIF3K, SOD2, E2F1, PON1, CDC42, LMNA, SIRT1, CREB1, TP53, SH2B3, DGAT1, ATM, APOE, ELOVL2, CXCR4, MEMO1, CDKN2A, NFKB1, PGP, CETP, EGFR, NEIL1, CHRNA3, BMI1, GDF15, FN3KRP
Column: ijms-23-01499.nxml--Gene
Caption: their orthologs reported for their association with longevity of lifespan have been tabulated in **Table 1**  Human genes and their orthologues associated with the longevity of lifespan. The main physiological roles of and reported association with life threatening diseases have been discussed for each geneAPOEP53SIRT1DAF-16CHRNA3SH2B3CDKN2AELOVL2WRNPON1SOD2LMNACETPAPOC3MTPPIK3CADAF-2PIMTGH1KLOTHOCREBMAPKEGFRNF-kBPLC-βMSR-AMEMO1NEIL1PPARγ2EIF3KATMBCL2CDC42DGAT1EGR1FGF23FGF21FN3KRPPGPIRS1BMI1NRG-1STATE2F1VEGF-AXMEMYCCXCR4SIR-2ERKSLC31

Paper: PMC8836117
